Source: Rummagene, which extracts columns of genes from supplementary tables. Genes are given as human symbols even where the study used another organism, and not in the table's order.

Genes (49): ABCC6, ABI3, ACD, ACOX1, ACP5, ACTA2, ACTB, ACVRL1, ADA, ADA2, ADAM17, ADAMTS1, ADAMTS2, ADAR, AGR2, AICDA, AIFM1, AIMP1, AIRE, AK2, ALDH3A2, ALPI, ALPK1, AP1S3, AP3B1, AP3D1, APOA1, APOA2, APOA4, APOC2, APOC3, APOE, APOL1, APP, ARHGAP4, ARHGEF1, ARPC1B, ARSA, ARX, ASPA, ATG4A, ATM, ATP6AP1, ATP6V0A2, ATP7B, ATPAF2, B2M, B3GALT6, B4GALT7
Column: kead628_supplementary_data.pdf-0-AARS2

Genes (52): C5, C6, C7, C8A, C8B, C8G, C9, CARD10, CARD11, CARD14, CARD9, CARMIL2, CASP10, CASP8, CBL, CBS, CCBE1, CD19, CD247, CD27, CD28, CD3D, CD3E, CD3G, CD4, CD40, CD40LG, CD46, CD55, CD59, CD70, CD79A, CD79B, CD81, CD8A, CDC42, CDCA7, CEBPE, CFB, CFD, CFH, CFHR1, CFHR2, CFHR3, CFHR4, CFHR5, CFI, CFP, CFTR, CHD7, CHRNB2, CHST14
Column: kead628_supplementary_data.pdf-0-C4B

Genes (51): COX10, COX15, CPT2, CR2, CSF1R, CSF2, CSF2RA, CSF2RB, CSF3R, CST3, CTC1, CTLA4, CTNNBL1, CTPS1, CTSC, CXCR2, CXCR4, CYBA, CYBB, CYP27A1, DARS1, DARS2, DBR1, DCLRE1B, DCLRE1C, DEF6, DGUOK, DIPK2B, DKC1, DNAJC21, DNASE1, DNASE1L3, DNASE2, DNMT1, DNMT3B, DOCK2, DOCK8, DYSF, EARS2, ECM1, EFEMP2, EFL1, EGR2, EIF2B1, EIF2B2, EIF2B3, EIF2B4, EIF2B5, ELANE, ELF4, RIGI
Column: kead628_supplementary_data.pdf-0-CORO1A

Genes (51): FBLIM1, FBLN5, FBN1, FBN2, FBRS, FCGR1A, FCGR2A, FCGR2B, FCGR3A, FCGR3B, FCGRT, FCHO1, FCN3, FERMT1, FERMT3, FGA, FKBP14, FLNA, FNIP1, FOLR1, FOXE3, FOXM1, FOXN1, FOXP3, FPR1, FPR2, FPR3, FUCA1, FXN, G6PC3, G6PD, GAD1, GALC, GATA1, GATA2, GBE1, GFAP, GFI1, GFM1, GIMAP5, GIMAP6, GINS1, GJB1, GJC2, GLA, GSN, GTF2H5, GUCY1A1, GUCY2C, HAVCR2, HAX1
Column: kead628_supplementary_data.pdf-0-FBF1

Genes (50): IGLL1, IKBKB, IKBKG, IKZF1, IKZF3, IL10, IL10RA, IL10RB, IL12B, IL12RB1, IL12RB2, IL17A, IL17F, IL17RA, IL17RC, IL18, IL18BP, IL1RN, IL21, IL21R, IL22, IL23A, IL23R, IL2RA, IL2RB, IL2RG, IL31RA, IL36RN, IL37, IL6, IL6R, IL6ST, IL7R, INO80, IPO8, IRAK1, IRAK4, IRF2BP2, IRF3, IRF4, IRF7, IRF8, IRF9, ISCA2, ISG15, ITCH, ITGAM, ITGB2, ITK, ITPKB
Column: kead628_supplementary_data.pdf-0-IGHG2

Genes (52): LSM11, LTBP2, LYN, LYST, LYZ, MAGT1, MALT1, MAP1LC3B, MAP3K14, MAPK8, MASP1, MASP2, MAT2A, MBL2, MCM10, MCM4, MED13L, MEFV, MFAP5, MFN2, MICA, MLC1, MLPH, MOGS, MPEG1, MPI, MPLKIP, MPO, MPZ, MR1, MRE11, MRPS16, MRTFA, MS4A1, MSH6, MSN, MTHFD1, MTPAP, MVK, MYD88, MYH11, MYLK, MYO5A, MYO5B, MYOF, MYSM1, NBAS, NBN, NCF1, NCF2, NCF4, NCKAP1L
Column: kead628_supplementary_data.pdf-0-LRRC8A

Genes (52): NLRP12, NLRP3, NLRP6, NLRP7, NOD2, NOP10, NOS2, NOTCH1, NOTCH3, NPC1, NRAS, NSMCE3, NUBPL, OAS1, OCLN, ODC1, ORAI1, OSMR, OSTM1, OTULIN, PARN, PARP1, PAX1, PDCD1, PDHA1, PEPD, PEX1, PEX10, PEX11A, PEX11B, PEX12, PEX13, PEX14, PEX16, PEX2, PEX26, PEX3, PEX5, PEX6, PEX7, PGM3, PHYH, PI4KA, PIK3CD, PIK3CG, PIK3R1, PLCG2, PLEKHM1, PLG, PLOD1, PLOD3, PLP1
Column: kead628_supplementary_data.pdf-0-NLRP1

Genes (51): PRRT2, PRX, PSAP, PSEN1, PSENEN, PSMA3, PSMB10, PSMB3, PSMB4, PSMB8, PSMB9, PSMG2, PSTPIP1, PTEN, PTPN2, PTPN22, PTPRC, PYCARD, PYCR2, RAB27A, RAC2, RAD50, RAG1, RAG2, RANBP2, RARS1, RASGRP1, RBCK1, RC3H1, RECQL4, REL, RELA, RELB, RELN, RET, RFX5, RFXANK, RFXAP, RGS10, RHOD, RHOG, RHOH, RIN2, RIPK1, RNASEH2A, RNASEH2B, RNASEH2C, RNASET2, RNF168, RNF213, RNF31
Column: kead628_supplementary_data.pdf-0-PRKG1

Genes (50): SH3BP2, SH3KBP1, SKI, SKIC2, SLC13A3, SLC13A4, SLC16A2, SLC17A5, SLC1A4, SLC25A12, SLC29A3, SLC2A10, SLC35C1, SLC37A4, SLC39A13, SLC39A7, SLC46A1, SLC7A7, SLC9A3, SMAD2, SMAD3, SMAD4, SMAD6, SMARCAL1, SMARCD2, SNX10, SOCS1, SORT1, SOX10, SP110, SPI1, SPINK5, SPPL2A, SPTAN1, SRP54, STAT1, STAT2, STAT3, STAT4, STAT5A, STAT5B, STIM1, STK4, STN1, STX11, STX1B, STXBP1, STXBP2, STXBP3, SUCLA2
Column: kead628_supplementary_data.pdf-0-SH2D1A

Genes (49): NCOR2, SKIC3, STING1, TGFBR2, THBD, TICAM1, TINF2, TIRAP, TLR3, TLR7, TLR8, TMC6, TMC8, TMEM107, TNFAIP3, TNFRSF1A, TNFRSF4, TNFRSF9, TNFSF11, TNFSF12, TNFSF13, TNIP1, TNXB, TOM1, TOP2B, TPK1, TPP1, TPP2, TRAF3, TRAF3IP2, TRAP1, TREX1, TRIM22, TRIM28, TRNT1, TSC1, TSC2, TSPAN14, TTC7A, TTR, TUBB4A, TUBGCP3, TUFM, TYK2, TYMP, UBA1, UNC119, UNC13D, UNC93B1
Column: kead628_supplementary_data.pdf-0-TGFBR1

Genes (22): BCL10, BCL11B, BCS1L, BGN, BLM, BLNK, BLOC1S6, BMPR2, BOLA3, BRCA1, BRCA2, BTD, BTK, C1QA, C1QB, C1QC, C1R, C1S, C2, C3, C4A, CYBC1
Column: kead628_supplementary_data.pdf-1-BACH2

Genes (22): CIITA, CLCN2, CLCN7, CLEC16A, CLPB, CNBP, CNTN3, COL11A1, COL1A1, COL1A2, COL2A1, COL3A1, COL4A1, COL4A5, COL5A1, COL5A2, COL7A1, COLEC11, COPA, COQ2, COQ8A, COQ9
Column: kead628_supplementary_data.pdf-1-CIB1

Genes (22): EPCAM, EPG5, ERBIN, ERCC2, ERCC3, ERCC4, ERCC6, ERCC6L2, ERCC8, ETFDH, EXOSC8, EXTL3, F12, FAAP24, FADD, FANCF, FANCI, FANCM, FAS, FASLG, FAT4, HYCC1
Column: kead628_supplementary_data.pdf-1-ELN

Genes (22): HEPACAM, HFE, HMBS, HMOX1, HPS1, HPS4, HPS6, HS3ST6, HSD17B4, HTR1A, HTRA1, HTRA2, HYOU1, IBA57, ICOS, ICOSLG, IFIH1, IFNAR1, IFNAR2, IFNG, IFNGR1, IFNGR2
Column: kead628_supplementary_data.pdf-1-HELLS

Genes (22): JAGN1, JAK1, JAK3, KDM6A, KMT2A, KMT2D, KRAS, LACC1, LAMTOR2, LAT, LCK, LCP2, LIG1, LIG4, LMNA, LMNB1, LONP1, LOX, LPIN2, LRBA, LRP1, LRRC32
Column: kead628_supplementary_data.pdf-1-IVNS1ABP

Genes (22): NDUFAF1, NDUFS1, NDUFS2, NDUFS3, NDUFS4, NDUFS5, NDUFS6, NDUFS7, NDUFS8, NDUFV1, NEFL, NF1, NFAT5, NFE2L2, NFKB1, NFKB2, NFKBIA, NFKBID, NFU1, NHEJ1, NHP2, NLRC4
Column: kead628_supplementary_data.pdf-1-NCSTN

Genes (22): PMS2, PNP, POLA1, POLD1, POLD2, POLE, POLE2, POLG, POLG2, POLR1C, POLR3A, POLR3B, POLR3C, POLR3F, POMP, POU2AF1, PRDM5, PRF1, PRG4, PRIM1, PRKCD, PRKDC
Column: kead628_supplementary_data.pdf-1-PMP22

Genes (21): RORC, RPSA, RRM2B, RTEL1, SAMD3, SAMD9, SAMD9L, SAMHD1, SART3, SASH3, SBDS, SCN9A, SCO1, SCO2, SCP2, SDHAF1, SDHB, SEC61A1, SEMA3E, SERPING1, SGPL1
Column: kead628_supplementary_data.pdf-1-RNU4ATA

Genes (20): SURF1, SYK, TACO1, TAP1, TAP2, TAPBP, TBC1D24, TBK1, TBX1, TBX21, TCF3, TCIRG1, TCN2, TERT, TET2, TFRC, TGFB1, TGFB2, TGFB3, TGFBI
Column: kead628_supplementary_data.pdf-1-SUMF1

Genes (18): USB1, USP18, VPS13B, VPS45, WAS, WDR1, WIPF1, WRAP53, XIAP, YY1AP1, ZAP70, ZBTB24, ZC3HC1, ZFP36, ZNF34, ZNF341, ZNF469, ZNFX1
Column: kead628_supplementary_data.pdf-1-UNG

Paper: PMC11636563
